Paper: PMC7599723
Source: Rummagene, which extracts columns of genes from supplementary tables. Genes are given as human symbols even where the study used another organism, and not in the table's order.

Column: cancers-12-02888.nxml--Ion_Channel_Gene
Caption: To investigate the clinical relevance of invadopodia regulator (Table 1) and ion channel (**Table 2**)  Ion channel genes are overexpressed in GBM tissue compared to normal brain tissueKCNH2KCNA5KCNJ10KCNB1CACNA1SCACNA1CKCNN4CACNA1DSCN5ASCN8ACACNA1BCACNA1G
Genes (12): CACNA1B CACNA1C CACNA1D CACNA1G CACNA1S KCNA5 KCNB1 KCNH2 KCNJ10 KCNN4 SCN5A SCN8A
